Source: Rummagene, which extracts columns of genes from supplementary tables. Genes are given as human symbols even where the study used another organism, and not in the table's order.

Genes (444): ABCC1, ACBD4, ACTL8, ADA2, ADAM12, ADAMTS6, ADGRE2, ADGRE5, ADPRM, ADPRS, AEBP1, AFG1L, AK1, AKR1A1, ALDH18A1, ALOX15, ANG, ANKHD1, ANKRD16, ANKS1B, ANKZF1, ANTXR1, ANXA4, AP1G1, AP1S1, AP1S3, AP3D1, APOC3, ARAP2, ARHGAP45, ARHGEF39, ARID3A, ARMC9, ARRB2, ASAP2, ASAP3, ASRGL1, ATP1B1, ATP6V0E1, ATXN7L3B, BAG4, BAIAP2L2, BBS9, BCKDHA, BDKRB2, BFAR, BICDL1, BIRC6, BLM, BMAL2, BOD1L1, BRF2, BRSK2, BRWD1, C14orf180, C20orf96, C3orf80, C5orf34, C6orf89, C8orf82, CABIN1, CABP1, CACFD1, CACNA2D3, CALD1, CASP3, CCDC126, CCDC138, CCDC191, CCDC6, CCDC77, CCL5, CCNO, CD1D, CDC42EP3, CENPO, CETP, CFAP70, CHD4, CHPF, CIC, CKLF, CKLF-CMTM1, CLC, CLDN11, COL10A1, COL4A5, COL9A1, COX19, CSRNP1, CXCL3, CXCR2, CXXC1, DALRD3, DCLK2, DDOST, DHCR7, DLST, DPP4, DPYD, DSTYK, DUSP7, DVL1, DYNLL2, DYNLT3, ECPAS, EFL1, EHD2, EHF, EHMT1, EIF4EBP3, EMG1, ENOPH1, EPDR1, ESAM, ETFRF1, ETS1, FADS3, FANCE, FARP2, FASTKD2, FBRSL1, FBXL5, FCN3, FCRLA, FER, FGFR2, FGGY, FKBP14, FPR1, FRMD1, FRYL, FYRD1, G3BP1, GABRB3, GANAB, GGH, GLO1, GLYATL3, GNLY, GOLGA6L9, GP2, GPR39, GSDMB, GSDME, GSK3A, H1-5, H3C6, HAAO, HECW1, HERPUD1, HMGA2, HMGB1, HMGCLL1, HMGCR, HSPA1B, HSPD1, HUS1, HYCC2, IER3, IFITM3, IKZF5, IL2RG, INF2, INKA2, INTS4, INTS6L, ITFG1, JHY, KATNA1, KATNAL2, KBTBD2, KCNA3, KCNK1, KCNQ3, KIAA0586, KLHL23, KNSTRN, KPNB1, LAMB2, LEMD3, LIG4, LLPH, LMAN1, LNPEP, LOC122513141, LRFN3, LSM14A, LTB4R2, LY75, MAD2L2, MAGIX, MAML3, MARCHF7, MARK2, MB, MBD2, MBTPS1, MCCC2, MCMDC2, MELTF, MISO1, MLC1, MLLT10, MMP21, MON2, MOSPD2, MPHOSPH8, MPI, MR1, MRPS26, MTHFD1L, MUC12, MYH9, MYO1D, MYPN, MZT1, NAB2, NABP1, NAXE, NDST1, NDST2, NDUFA5, NDUFB3, NEDD4, NFIB, NINJ2, NKG7, NKX2-3, NME3, NOC3L, NOM1, NPEPPS, NPIPA7, NUCB1, NUDT17, NXT2, OLFM4, OMA1, OPA1, OSGEP, OXSM, P2RY6, PACRG, PACS2, PACSIN1, PATZ1, PBDC1, PCDHB4, PDE9A, PEG3, PET100, PGAP1, PGBD4, PHF20L1, PHF7, PIDD1, PIGM, PIK3R1, PIP5K1C, PIPOX, PLTP, POGZ, POLR1A, POMC, POPDC3, POR, PPIL4, PPIL6, PPM1E, PPP2R1A, PRAC1, PRC1, PRMT9, PRPF38A, PRPF6, PRR3, PRSS2, PRSS23, PSEN1, PSMB6, PTGES3, PTGIS, QSOX1, RAB11A, RAB11FIP4, RAB8A, RABEPK, RABIF, RAG1, RASL11A, RBFA, RBM15B, RBM18, RBM26, RGPD5, RGS13, RHBDD2, RIT1, RNF213, RNF41, RPL10A, RPS13, RPS6KA1, RPS6KB2, RPUSD1, RPUSD4, RRP15, RRS1, RUNX3, RXRB, SAMD10, SBF1, SCAND1, SCML2, SCNN1A, SDCBP2, SEC61A2, SERPINA10, SESN2, SESTD1, SF3B5, SFXN2, SFXN5, SHC1, SHISAL1, SHMT1, SIGLEC7, SIRT6, SLC10A2, SLC26A3, SLC2A4RG, SLC6A1, SLF1, SLFN11, SMAD2, SMAD4, SMURF2, SNX4, SNX5, SOX13, SP6, SPATA13, SPINK5, SPMIP6, SPN, SPOCK1, SPRED1, SPTBN1, SRSF9, ST3GAL1, ST8SIA6, STARD9, STAT2, STAT3, SUMO3, SURF1, SVBP, SYDE2, SYNGR2, SYT7, SYTL3, TACC1, TAFA1, TARBP2, TBC1D15, TCF3, TCF4, TDP1, TEF, TENT4B, TERF2, TET3, TFAP4, TFDP2, THBS1, THSD1, TIMM13, TLDC2, TM7SF3, TMA16, TMC4, TMC8, TMEM108, TMEM200A, TMEM74, TMOD3, TMSB10, TPRG1L, TRAF1, TRAF4, TRIB1, TRIM2, TRIM45, TRIM58, TRIM69, TRMT44, TRPC3, TRPM3, TRPS1, TRRAP, TSC1, TSKU, TSPAN3, TTLL7, TUBB6, TULP4, TWNK, UBTD1, UBTD2, UGP2, UGT1A1, UGT2B10, ULK4, UNC5C, URAD, VIP, VPS28, VRK1, VSTM2L, VWA5B1, WASHC3, WDR47, WDR81, YJU2B, ZBTB47, ZCWPW2, ZFP69, ZMPSTE24, ZMYM6, ZMYND10, ZNF222, ZNF382, ZNF395, ZNF507, ZNF524, ZNF563, ZNF599, ZNF737, ZNF879, ZP3, ZSCAN2, ZSWIM5, ZSWIM9
Column: jciinsight-9-168988-s061.xlsx-Sheet1-Gene_27

Genes (443): AASDH, ABCB4, ABHD11, ABO, ACAN, ACKR2, ACSBG1, ACTA2, ACY1, ADCK5, ADGRF1, ADH1B, AGA, AGT, AHCYL2, AIFM1, AK3, AK8, ALDH1B1, ALKBH3, ANKRD9, APBA2, APEX2, APOL1, APOL3, ARHGEF16, ARHGEF17, ASCC3, ATF6, ATG10, ATXN3, AXL, B3GNT6, BCAR1, BDKRB1, BEND4, BHLHE22, BOC, BRD1, BRICD5, BTF3L4, C11orf58, C11orf71, C17orf67, C1orf21, C22orf15, CACNB4, CANX, CAP1, CARD11, CCDC7, CCDC85B, CD163, CD274, CD300LB, CD47, CDC42SE1, CDC45, CDIP1, CDKN1A, CDO1, CEACAM1, CEBPE, CEBPG, CELF3, CENPI, CEP57, CFAP36, CFAP91, CHEK1, CHI3L1, CHP2, CHRM2, CIBAR1, CKAP2, CKMT1B, CKS2, CLDN20, CLIP4, CNNM2, CNTN2, COL17A1, COL2A1, COPS9, COQ3, CPLX1, CPSF4, CREB3L2, CRY1, CRYGS, CSPP1, CTDSPL2, CTIF, CTSF, CYB561A3, CYB5A, CYB5B, CYP27A1, DAAM2, DDT, DDX10, DELE1, DFFB, DHX40, DIAPH3, DIRAS3, DLG2, DNAH1, DNAH7, DNAJA3, DNM1, DRC2, DYNLL1, EGFL7, EIF1, ELAC1, ELAPOR2, EMB, EML5, ENC1, ENTPD3, EOGT, EPC1, ERCC6, ERI3, ERLIN2, EVPL, EWSR1, EXO1, EXOSC10, EXOSC3, F10, F13A1, FASTKD4, FBL, FBXO11, FIBIN, FLVCR2, FMR1, FNDC3B, FOLH1, FRMPD1, G6PC1, GAPDH, GATA2, GATAD2B, GATD1, GBP5, GCHFR, GCLM, GCNT4, GLDC, GLOD5, GLYCTK, GNL3L, GP1BA, GPD1L, GPR161, GPR19, GPR20, GPR27, GPRC5D, GSPT2, GUCD1, GULP1, H1-10, H2BC17, HACE1, HCK, HECTD2, HES2, HIP1, HJURP, HMG20A, HOXA9, HP, HPCAL1, HS3ST1, HSPA12A, HSPBP1, ICMT, IDE, IFFO1, IFI6, IL23A, IL4I1, ING5, IP6K3, IPO8, IQGAP1, IWS1, KCNN2, KDM5B, KHSRP, KIF1C, KIF21B, KITLG, KLHDC7A, LAMB1, LAMTOR5, LGI2, LIMCH1, LNP1, LRCH4, LRRC17, LRRC69, LRRC70, LRRN2, MAN1C1, MAN2B1, MAN2B2, MAP3K2, MAP7, MAPK12, MARS2, MATR3, MBP, MCU, METTL25B, MEX3C, MFSD6, MID1, MIER2, MINDY2, MNAT1, MRPL47, MRPL9, MT-ATP6, MT1X, MTIF3, MTMR14, MTRF1L, NAT8, NBPF10, NCK1, NDUFA8, NDUFAB1, NDUFB1, NDUFB7, NEFL, NELFCD, NLGN1, NLRP3, NMNAT2, NMNAT3, NNMT, NOD2, NOL3, NPC1, NPM2, NUBPL, OTOA, OXNAD1, PAIP1, PBX4, PCDH20, PCDHA10, PCED1B, PCYOX1, PCYOX1L, PDE5A, PDE7A, PDGFA, PDGFRB, PDHA1, PEDS1-UBE2V1, PGLS, PHF1, PHF21A, PHPT1, PI15, PIERCE2, PIK3IP1, PILRB, PKDCC, PKN1, PLEKHN1, PLK2, PLK4, PLXNB3, POLR2B, PPARG, PPP1R10, PPY, PRKAA2, PRKCB, PRMT7, PRSS48, PSMB7, PSMB9, PSMC5, PTDSS2, PTGES3L, PTGR3, PTN, RABGGTA, RAD54L2, RBM17, REEP1, REG3A, RGN, RHEB, RILP, RING1, RMP64, RNF135, RNF168, RNFT2, ROBO4, RPAP2, RPP25L, RPS19, RSPH1, RTL8A, RXRA, SC5D, SCD5, SCHIP1, SCUBE2, SDHA, SELENOM, SEMA4A, SEMA4G, SEPSECS, SERINC5, SERPINH1, SFSWAP, SFXN1, SGMS1, SGSM1, SH3BGR, SH3GLB1, SHOC2, SI, SLAIN2, SLC10A5, SLC12A8, SLC16A5, SLC20A2, SLC23A3, SLC24A4, SLC25A36, SLC27A6, SLC35C1, SLC44A4, SLIT3, SMAP2, SMARCD2, SMC1A, SMG8, SMIM11, SNTB2, SNURF, SNX1, SNX12, SNX33, SOCS2, SPARC, SPDYE16, SRMS, ST7L, STIMATE, STING1, STK39, STMN2, STOX2, STRC, STT3A, SUN1, SURF4, SYMPK, SYNGAP1, TAF11, TAOK2, TBXAS1, TCF19, TCF21, TENT5A, TET1, TGFBR2, THAP3, THAP8, THRB, TIMM9, TIMP3, TLK2, TM4SF5, TMEM236, TMEM74B, TMSB15B, TMTC4, TNNI1, TOR4A, TP53BP1, TP53I3, TPD52, TRIM24, TRIM6, TRIM61, TRIP13, TSC22D1, TSNARE1, TTC19, TTC22, TUBGCP5, TXN, TXNDC9, UBE2H, UBR4, UMPS, UNC119B, UQCRHL, USP8, VPS53, WDR5, WNT9A, WTAP, XPO1, ZBTB46, ZBTB7B, ZDHHC17, ZFP14, ZFP36L1, ZFP69B, ZFR, ZFYVE27, ZGPAT, ZHX1, ZNF135, ZNF177, ZNF208, ZNF230, ZNF266, ZNF492, ZNF500, ZNF516, ZNF518A, ZNF532, ZNF585A, ZNF738, ZNF799, ZNF829, ZSWIM3
Column: jciinsight-9-168988-s061.xlsx-Sheet1-Gene_28

Genes (443): ABCC2, ABHD18, ABR, ACAD10, ACKR1, ACOT9, ADAMTS2, ADGRA3, ADH4, AGBL3, AGO4, AKAP9, ALDOA, AMOTL1, ANAPC10, ANAPC2, ANKH, ANKRD27, ANKS6, AOAH, AREL1, ARHGAP11A, ARHGAP11B, ARMCX6, ARSJ, ARSL, ASTN2, ATF4, ATOX1, ATP6V0A1, AURKB, B2M, B3GAT3, B3GNT5, BAD, BEND3, BLVRA, BMPR2, BTG2, C1QTNF2, C1orf216, C3orf62, CAAP1, CAMSAP1, CBX4, CCDC102B, CCDC136, CCDC180, CCDC66, CCDC82, CCM2L, CCNC, CCR3, CCSER2, CCT4, CCT6B, CD2, CD53, CD55, CD68, CD72, CDCA7, CDKN2AIP, CEACAM19, CEBPB, CEP63, CEP70, CERS2, CHID1, CHORDC1, CHRNB1, CHTF8, CITED2, CLHC1, CNOT11, CNOT3, CNP, COLGALT1, CORIN, COX17, CPPED1, CPSF6, CPVL, CRK, CSNK1A1, CSRNP2, DAD1, DCAF10, DCP1B, DDX31, DEFA6, DEPP1, DGKG, DHX16, DHX29, DIP2A, DMKN, DMXL1, DNAH11, DNAH14, DNAJB2, DOCK5, DOK3, DOK4, DPP9, DTWD2, DYNLT1, EEFSEC, EFNA3, EGFL8, EIF3C, ELP6, ENAH, EOMES, EPB41L5, ERCC6L, ERICH6B, ETV1, EXOSC5, FAAP20, FAM120A, FAM219B, FAT1, FBN2, FCER1A, FCER2, FGD5, FHOD1, FMO5, FTSJ3, GAL3ST4, GALNT7, GCFC2, GCSH, GET1-SH3BGR, GPD1, GPR143, GPT, GRAMD1A, GREB1L, GRIPAP1, GSAP, GSK3B, GSTK1, GTPBP1, GUCA2A, GZMK, H2AC13, HAGH, HDAC5, HELZ, HHLA2, HK3, HLA-A, HPN, HPS6, ICE2, IGFALS, IGSF11, IL12RB1, INAVA, INTS6, IPO13, IST1, JMJD4, KCNQ1, KCTD9, KIF14, KLHL24, KLHL9, KMT5C, KY, LASP1NB, LCMT1, LILRA2, LIN9, LMCD1, LOC730098, LOXL2, LPAR4, LRPAP1, LRRC42, LRRC8E, LRRN1, LSG1, LZTS3, MAFF, MAP2K5, MAP3K7, MAP4K5, MARCKS, MASTL, MATK, MBTD1, MCRIP1, MEA1, MECOM, MESP2, METTL23, MFAP3, MFAP4, MFAP5, MFF, MFSD2A, MMS19, MNMIP1, MOB1B, MPPED2, MRPL43, MRPL50, MRPL58, MRPS6, MTCH2, MTFMT, MTMR3, MTMR4, MUC20, MUTYH, MYEF2, NALF2, NARS1, NARS2, NAT2, NCAPH, NCDN, NCKAP1, NDRG1, NDUFA11, NDUFC2, NDUFS7, NEK3, NEK6, NFATC1, NFX1, NIPSNAP3A, NIT1, NLRC4, NLRP14, NPIPA8, NRG4, NSRP1, NTM, NUAK1, OIT3, OR2AG1, OS9, OTUD1, P2RY2, PBX1, PCSK9, PDE8A, PDIA3, PDP1, PDSS1, PEMT, PEX16, PID1, PIGF, PIGH, PIN1, PLXNA2, PMM1, PMS1, PODN, POGLUT2, POLB, PPP2R5C, PPP4R2, PRELID2, PREPL, PROC, PRRT3, PSEN2, PSME1, PSTPIP1, PTGDR2, PTGR2, PUS1, RAB11FIP1, RAB33B, RAB35, RAB38, RAB39A, RAB44, RAE1, RAP1GDS1, RBBP7, RBM33, RBMS3, RCOR3, RHOBTB3, RIMBP3B, RIPK4, RORA, RPGR, RPL37, RPL41, RSL24D1, RTL5, RTN2, RTP4, RWDD3, S100A1, SACK1E, SAR1A, SARDH, SASH1, SCN3A, SDF2, SDHB, SDHD, SEC13, SEC23A, SGK1, SH2D6, SH3BGRL2, SH3BP1, SH3BP5L, SHANK2, SHB, SHISA4, SIGLEC8, SLC17A5, SLC25A30, SLC29A1, SLC35D2, SLC35F2, SLC38A4, SLC39A10, SLC39A4, SLC39A7, SLC5A3, SLC5A8, SLC7A1, SLC7A4, SLITRK6, SLX4, SMAD1, SMAGP, SMYD3, SNAP91, SNAPC4, SNRNP200, SNX22, SORT1, SOX18, SPARCL1, SRCAP, SRM, SRPX2, SRXN1, SS18L2, STARD3NL, STEAP1, STK32A, STK40, STRN4, SUB1, SUMO2, SUSD1, SV2A, SV2C, TAF5, TAMALIN, TASOR2, TBC1D20, TBX3, TCEAL9, TCTN1, TFB2M, TFF1, TGFB2, TIAL1, TIMM29, TLR5, TMEM120A, TMEM126B, TMEM158, TMEM254, TMEM33, TMEM35A, TMEM45A, TMEM9B, TNIP3, TNNC2, TOGARAM2, TOM1L1, TPP1, TRAK2, TRANK1, TRIM16, TRMT112, TRNP1, TSHZ1, TSSK6, TTC34, TTLL13, TUBB2B, UBD, UBE2D1, UNC45A, USP10, USP21, USP24, USP32, USP42, VEZT, VIT, VPS25, VPS37B, VPS50, VPS72, VSIG4, WAS, WDR35, WHRN, XRCC3, YBEY, YTHDC2, ZBTB39, ZC3H14, ZC3H4, ZCCHC3, ZCCHC4, ZDHHC23, ZMAT3, ZNF121, ZNF274, ZNF281, ZNF37A, ZNF449, ZNF511-PRAP1, ZNF540, ZNF576, ZNF581, ZNF593OS, ZNF605, ZNF646, ZNF70, ZNF768, ZNF782, ZNF821, ZNF831
Column: jciinsight-9-168988-s061.xlsx-Sheet1-Gene_29

Genes (445): AACS, ABHD17B, ACOT7, ADAMDEC1, ADAMTS12, AGFG2, AHDC1, AK7, ALDH1A2, ALDH3A1, ALDH3B1, ANKRD13A, ANKRD35, AOC2, AP2A1, AP3B2, APBB1IP, APMAP, APOL4, ARB2A, ARHGAP23, ARHGAP32, ARHGAP33, ARHGAP8, ARHGEF28, ATOH1, ATP6V1H, AZI2, B4GALT2, BCAT2, BCL2A1, BDH1, BID, BIN2, BNIP3L, BRAF, BRD9, BTBD6, C19orf38, C1R, C3orf38, C6orf132, CA4, CADM2, CADM3, CALCRL, CAMSAP2, CAPZA2, CARNMT1, CASP8, CAT, CCDC117, CCDC15, CCDC18, CCN2, CD34, CD79B, CD99, CDC42BPB, CDC42EP1, CDH11, CDK9, CDKN1B, CEACAM16, CERK, CFAP44, CHMP2B, CHRNA3, CHSY3, CLYBL, COL21A1, COL23A1, COL9A2, COX6A1, CPNE7, CROT, CSE1L, CSPG4, CTSE, CWF19L1, CXCR5, CYB5R4, CYP2J2, CYP2R1, CYP2S1, DCBLD1, DDTL, DDX18, DDX39A, DEFB1, DENR, DGKB, DNAJC5, DPH3, DUSP19, DYNLT2B, E2F4, EHBP1, ELL2, EMC1, EMILIN1, ENTR1, EOLA1, EPB41L4A, ERAL1, ERC1, ERGIC1, EVA1B, EVI5L, FAM229A, FAT3, FBH1, FBXL14, FBXO17, FBXO36, FBXO38, FBXO5, FBXO6, FCRL5, FSIP1, FURIN, FXR2, GALNT14, GBE1, GCOM1, GJA9, GNB1, GNRHR, GOLM2, GRB10, GRB14, GRHPR, GSTA1, GTF2F2, GTPBP8, GUCY1B1, H4C6, HAP1, HARBI1, HAUS4, HEPH, HIGD1A, HIRIP3, HLA-DQB1, HMGA1, HMGN2, HMOX2, HMX3, HPF1, HPS4, HRK, HYDIN, ICAM4, IFI30, IFNLR1, IL23R, IL7, INO80E, INPP1, IPO11, IRF5, IRX2, ITGA10, ITPRIP, JMJD7-PLA2G4B, KBTBD8, KCNA6, KCNB2, KDM2A, KDM8, KIAA0408, KIAA1549, KIZ, KLHDC2, KRAS, KRT20, LAMA4, LAYN, LBR, LCMT2, LIMS3, LIN52, LIPC, LMO2, LOC102724023, LPIN3, LTAP1, LTV1, LUC7L3, LY6G5B, LYZ, MAP3K10, MAPK4, MAPK7, MARCHF2, MARVELD1, MBOAT7, MCF2L, MCM8, MEDAG, METTL1, METTL22, MEX3A, MGST1, MINDY3, MINPP1, MIOS, MLANA, MMP1, MMRN1, MN1, MND1, MNS1, MPRIP, MRPL15, MRPL34, MRPL37, MRPL41, MRPL51, MRPS18B, MSS51, MST1R, MTERF2, MTFR1L, MTPN, MXD4, MYL6B, MYL9, MYO1A, NADK2, NBPF19, NCAPD2, NCOA6, NDUFB5, NETO2, NEU3, NFATC2IP, NHLRC1, NIPSNAP1, NKX3-1, NLE1, NOL9, NOLC1, NPIPB4, NR1I2, NR5A2, NRCAM, NTAN1, NTNG2, NUDT14, NUP50, OCIAD2, OCLN, OGT, ORAI3, OSMR, OTOP3, OTUD4, P2RX1, P2RY12, PANX1, PCBP2, PCDHGA7, PCGF6, PCNX1, PDE4DIP, PDE6B, PDGFRL, PEAR1, PELP1, PFDN6, PGAP4, PGS1, PHOSPHO2, PKD1L3, PLA2G10, PLCXD1, PLEKHO1, PLPBP, PLXDC2, PNN, POLA1, POLE3, POMGNT2, PPM1D, PPP1R18, PPP1R21, PPP1R3B, PPP6C, PRAC2, PREP, PRKAB2, PRMT2, PRMT3, PRR11, PRRT1B, PSMC4, PSMG4, PTGFRN, PTP4A1, PTPN2, RAB1B, RAB36, RAF1, RAPGEF3, RBP1, RFX7, RGS3, RHEX, RHOBTB1, RMDN1, RNASEH2B, RNF149, RNF216, RORB, RPF1, RPL14, RPL21, RPS24, RPS28, RPSA, RSPH9, SAG, SAMD12, SAMD13, SAT1, SCAF11, SCN1B, SEL1L, SEM1, SEMA3E, SEMA4B, SEMA6C, SF3A3, SF3B3, SF3B6, SH3RF1, SHC4, SLC24A1, SLC25A14, SLC25A27, SLC25A3, SLC25A33, SLC35G1, SLC43A2, SLC4A7, SLC9A5, SLCO2A1, SLF2, SMC3, SMIM29, SOCS4, SOD3, SOX6, SPACA4, SPATA13, SPC24, SPESP1, SQOR, SRA1, SREK1IP1, SRPK3, STC1, STIL, STMN3, SUGCT, SUOX, TAF1B, TAP1, TBC1D17, TBC1D2B, TECTA, TENM4, THBS2, THEMIS, THRAP3, TIA1, TIGD6, TIMM50, TMBIM1, TMCO6, TMEM128, TMEM132D, TMEM140, TMEM181, TMEM223, TMEM248, TMEM266, TMEM42, TMEM88, TMEM91, TNC, TNFRSF18, TNFSF8, TOB1, TPRKB, TSC2, TSPAN33, TSPYL4, TSTD2, TTC39C, TTLL5, TWF2, U2SURP, UBA1, UBASH3A, UBASH3B, UBXN7, UCKL1, UHMK1, UNC93A, UNKL, USB1, USP38, USP9X, UTP14A, VASP, VIPR1, VLDLR, VPS13A, VTI1B, WASHC5, WDR97, WIPI1, XKR6, XKR9, XPOT, XTBD1, YJEFN3, ZBTB11, ZBTB2, ZBTB48, ZC4H2, ZDHHC15, ZFP64, ZFYVE1, ZNF148, ZNF165, ZNF276, ZNF394, ZNF530, ZNF620, ZNF621, ZNF700, ZNF709
Column: jciinsight-9-168988-s061.xlsx-Sheet1-Gene_30

Genes (453): ABCA7, ABHD6, ACER3, ACOT4, ACP3, ACTG1, ADAM10, ADAMTS19, ADGB, ADGRG2, ADRB2, AGAP9, AGMAT, AHCY, AHR, AIF1L, AKAP1, AKAP6, AKAP8, AKT3, ALG1, AMOTL2, ANAPC16, ANKDD1A, ANKDD1B, ANKRD23, ANKRD36B, ANKRD61, AP1S2, AP5B1, APOBEC3G, APTX, AQP3, AQP9, ARHGEF5, ARMC7, ASH1L, ASIC1, ASPHD2, ATF7IP2, ATG16L1, ATP2A1, ATP5F1A, ATP5F1E, ATP5PF, ATP6V0D1, ATP6V1B2, ATP8B3, ATXN1L, ATXN7L1, AURKA, AUTS2, AZIN1, BAG1, BAZ1B, BAZ2A, BCO2, BEST1, BTN3A1, BTRC, BUB1B, C13orf46, C1GALT1C1, C1QBP, C2CD2, C3, C8orf88, CACNA1E, CACNB2, CAD, CALHM5, CAMK2B, CARD6, CASC3, CBFA2T3, CBR4, CBX7, CCDC125, CCDC9B, CD109, CD46, CDC5L, CDHR2, CDK2, CEACAM21, CEBPD, CFAP68, CHGB, CHMP2A, CHST12, CHURC1, CLRN3, CNIH4, CNKSR3, COL18A1, COL4A1, COQ10A, COX7A2, COX7A2L, CPAMD8, CPE, CRIPTO, CSNK1G1, CSNK2A1, CTDSP1, CTHRC1, CYP2B6, CYTH3, DAPL1, DCAF11, DDI2, DDX23, DDX60L, DES, DGAT1, DGLUCY, DHRS4, DIPK2A, DISP1, DLG3, DNAH6, DNAJC17, DRAP1, DRC3, DYNC2LI1, E2F8, EEF1AKMT4, EEF2KMT, EIF2AK4, EIF3H, EMC10, EMC8, EME2, ENDOG, EPHA3, ERP44, ETV2, EXOC5, EZR, F2RL1, FAM117B, FAM156A, FAM20C, FANCA, FBXL7, FBXO16, FBXO4, FERMT3, FIG4, FKBP1A, FLRT1, FN3K, FOXA1, FOXK2, FOXP2, FZR1, GABRE, GALNT1, GAPT, GCG, GGACT, GNB2, GOLT1A, GOLT1B, GORASP1, GPN3, GPR151, GPR17, GPR37, GRAMD4, GSPT1, GSTM4, GVQW3, H2AC21, H2AC8, H3C14, HAVCR2, HBB, HCAR3, HDGFL2, HEXIM2, HFM1, HGSNAT, HNMT, HNRNPA1L2, HSD11B1, HSD17B14, IFRD2, IGSF5, IL18BP, IMP4, IMPACT, INPP5D, IQCN, IRF2, ITGB3, JPH1, KANSL1, KCNG2, KCNIP3, KCTD12, KDM3B, KIAA0040, KIAA0319, KRABD4, KRT19, L3MBTL2, LAS1L, LCAT, LDB1, LEF1, LIMS2, LOC102724159, LOC102724560, LONRF2, LRBA, LSMEM1, LTF, MALRD1, MAN1A1, MAP6, MCEE, MCL1, MDK, MDM2, MED20, MEF2C, MEIOC, MFNG, MFSD12, MGAT1, MICB, MICU2, MKRN1, MLYCD, MMAA, MMAB, MRM1, MRPL20, MRPL44, MRPL52, MRPS31, MRTFB, MRTO4, MT1E, MTF2, MYOCD, NAA30, NAIP, NAP1L1, NBPF14, NDUFA9, NEK9, NEO1, NEURL1, NFRKB, NNT, NOMO2, NPIPA9, NPIPB13, NPY1R, NUDT8, NXPE3, NXPH3, OSBPL6, OST4, OTUD3, OVOL1, OVOL2, PCBP4, PDIA5, PDZK1, PEX14, PHYKPL, PIK3CG, PLA2G4B, PLAAT3, PLCE1, PLEKHA1, PLEKHH3, PLLP, PLPP2, PLS3, PLXNC1, PLXND1, PNP, POLG, POPDC2, POU5F1B, PPARGC1A, PPP1R12B, PPP1R35, PPP1R36, PPP1R9B, PROS1, PRRC2B, PRTG, PSMC6, PTMS, PTPRM, PTTG1, QSER1, RANBP2, RAP2C, RASGEF1B, RASGRF2, RCCD1, REG4, RFT1, RFX1, RFX3, RILPL1, RIMS4, RIOK3, RNASEH2A, RNF11, RPL24, RPL31, RSPO3, RUFY4, S100A8, SAA2, SACK1B, SBSPON, SEC16A, SEC61B, SEPTIN8, SET, SETD9, SHISA5, SIGLEC6, SIK3, SLC18A1, SLC27A5, SLC2A2, SLC38A11, SLC43A1, SLC45A3, SLC52A2, SLC66A1, SLC6A7, SLFNL1, SLIT2, SLX9, SMIM5, SNAP29, SNED1, SNX19, SOWAHA, SP1, SPHK1, SPMIP1, SPPL2B, SRP14, SRSF5, SSUH2, ST3GAL4, STAG1, STK26, STK36, STX17, STX1B, SULF2, SYNCRIP, SYNJ1, SYT11, TAB2, TAF6, TAS2R3, TBC1D24, TBC1D30, TBC1D9B, TCEAL4, TCEANC, TCF20, TCF7L2, TEDC1, TEFM, TMEM115, TMEM138, TMEM178B, TMEM222, TMEM38B, TMEM97, TMIGD3, TMSB4X, TNFRSF10A, TNRC18, TNRC6A, TNS4, TPCN1, TPSG1, TREML2, TRIM7, TRIQK, TSC22D2, TSLIG3A, TSSK3, TUBA1A, TUBA4A, TUFM, TWIST1, TXNDC15, TXNRD1, TYW1, TYW5, U2AF2, UBC, UBE2G2, UFC1, UGCG, USP16, USPL1, UXS1, VBP1, VEZF1, VIPR2, VPS35, VPS54, VSIG2, WDSUB1, WTIP, XAF1, XRCC1, XXYLT1, ZBTB34, ZC3HC1, ZDHHC11B, ZDHHC3, ZFHX3, ZFP36L2, ZFPM1, ZKSCAN3, ZMYM1, ZMYND12, ZNF117, ZNF134, ZNF205, ZNF234, ZNF236, ZNF263, ZNF311, ZNF415, ZNF431, ZNF503, ZNF548, ZNF566, ZNF680, ZNF703, ZNF778, ZNF784, ZNF800, ZYG11B
Column: jciinsight-9-168988-s061.xlsx-Sheet1-Gene_31

Genes (448): A2M, ABCF3, ABCG1, ABHD5, ABI1, ACD, ACO2, ACSL4, ADAP2, ADD2, ADGRG6, AGAP5, AGFG1, AK6, AKIRIN2, AKR1C1, ANKRD30B, ANP32A, ANP32E, API5, APOA1, APOD, ARF4, ARFIP1, ARHGEF10, ARL17A, ARRDC1, ASPA, ATAD3A, ATF2, ATG4A, ATG4D, ATP6V1G1, ATXN2, BAX, BBS7, BBX, BCAP31, BCAS1, BCL11A, BECN1, BIVM, BRMS1L, BRWD3, BTG1, C1orf226, C1orf35, C2orf69, C6orf163, CACUL1, CARS1, CASP1, CASZ1, CCDC47, CCDC69, CCDC88C, CCDC91, CCNE1, CD200, CD247, CD27, CD300C, CD48, CD74, CDC14B, CDIN1, CELSR3, CEP120, CEP131, CES2, CGRRF1, CHCHD7, CIRBP, CLEC2D, CLN3, CMKLR1, COL3A1, COL6A6, COPG1, COX5A, COX7B, CREBBP, CREBZF, CRYBA2, CSK, CTLA4, CTXND1, CYP3A4, CYP51A1, DDIT4, DDX46, DESI2, DET1, DGKI, DHRS7C, DNAAF1, DNAH12, DNAJA1, DNAJB5, DOK2, DPH2, DPYSL4, DUS4L, DUSP2, DYRK4, EAF1, EBF3, EBF4, EBNA1BP2, EIF1B, EIF3K, ELL3, ELOB, ELOVL1, EMC2, ENKUR, ERV3-1, ERVK3-1, ESCO1, EVI5, EVX1, EXT2, F11R, FAM135B, FAM149B1, FAM151A, FAM162B, FAM20B, FAM220A, FAM89A, FAR1, FBXL6, FGFRL1, FHL3, FIGNL2, FLNC, FLT4, FMNL3, FOS, FOSB, FOXF2, FRG1, FUT2, FUT8, FXYD1, FYCO1, GALNT8, GART, GDAP1L1, GEMIN5, GJB1, GNAZ, GNG10, GNG12, GPC6, GPM6A, GPM6B, GPR174, GPR63, GRIA4, GRIK2, GRIP1, GTF3C6, H2AJ, H2BC7, H3C1, H3C10, HBEGF, HIKESHI, HINT3, HIPK1, HLA-DQA1, HMGN1, HNRNPH3, HNRNPK, HPSE, HTR4, ID4, IGBP1, IGFBP5, IL17RE, IL34, INO80B, IRF2BPL, ISX, ITM2C, JAZF1, JMJD7, KANK2, KCND3, KDELR2, KDM5D, KHDRBS3, KIAA0513, KIF19, KIF6, KIFC3, KLHDC3, KLHL15, KLHL20, KLHL27, KLRK1, KXD1, LAMA3, LAMP5, LAMTOR2, LEO1, LGALS2, LIMD2, LMLN, LMNB1, LMTK1, LRATD1, LRR1, LRRIQ4, LZTS1, MAGED2, MANSC1, MAP1LC3A, MAP2K2, MARS1, MATN2, MCM3AP, MCOLN3, MCRS1, MED6, MEIS1, METTL18, METTL2A, MGLL, MITD1, MKNK1, MMRN2, MNT, MORN3, MRPL1, MRPL54, MRPS22, MS4A4E, MSI1, MSRB1, MST1, MSTO1, MSX2, MT2A, MTMR1, MTMR8, MTURN, MVB12A, MYCBP, MYO6, NAIF1, NBPF20, NELFE, NKX6-2, NMUR1, NOB1, NPIPB8, NPTN, NR2C1, NR4A2, NR6A1, NRL, NSUN7, NT5C1B, NUDC, NUP107, NUP58, NUP62CL, OAZ1, OBSCN, OIP5, OMP, ORC5, PAAF1, PAK3, PASK, PAX4, PCCB, PCDH17, PCDHGB6, PCSK7, PDE3B, PDXP, PDZD7, PFDN4, PFKFB2, PHC2, PIK3AP1, PLA1A, PLCB1, PLCH2, PLEKHA7, PLEKHM1, PLIN3, PLK1, PLOD2, POU5F1, PPP1CC, PPP2R2A, PPP3CA, PRDX3, PREB, PRR15L, PSMA2, PSMC3IP, PSMD4, PSRC1, PTPN20, RAB27B, RAB32, RAB42, RALA, RASL10B, RBM27, RBM6, RECK, RGS12, RIMKLA, RIOK2, RNF123, RNF150, RNF6, RPA1, RPH3AL, RPL11, RPS6KA2, RSF1, RTCB, RUMY3, S100A14, S100A6, S1PR1, SALL2, SCGB2B2, SDHC, SERTAD3, SESN1, SFT2D2, SH2D2A, SH2D3C, SH3GL2, SIRPB1, SIRT7, SLC10A7, SLC11A2, SLC13A2, SLC26A1, SLC27A1, SLC29A3, SLC2A12, SLC35A5, SLC39A1, SLC41A2, SLC4A10, SLC4A8, SLFN13, SMARCB1, SMC5, SMG5, SMYD4, SNAPC1, SOX12, SP140L, SPATA1, SPINDOC, SPOCK2, SRD5A1, SREBF1, SRGAP1, SRRM1, SSC5D, SST, ST8SIA1, STK31, STON2, STRIP1, SUPT6H, SYF2, SYNGR1, SYNPO, TAF1D, TASOR, TBC1D3D, TBX2, TCERG1, TIMM17A, TIPE2, TLCD3A, TLE4, TM7SF2, TMC7, TMED9, TMEM109, TMEM205, TMEM238, TMEM53, TNFAIP2, TNFRSF21, TP63, TRIM21, TRIM32, TRIM4, TRIM44, TSPAN5, TSPAN7, TSTD1, TUBA1B, TULP3, UBE2V2, UNC13D, USF3, USP22, USP6, USP6NL, VAT1, VCAM1, VEGFA, VIRMA, VWA8, WASF3, WFDC1, WNT4, ZAP70, ZBED2, ZBTB16, ZBTB17, ZBTB42, ZC3H10, ZC3H15, ZDHHC11, ZFPM2, ZFYVE21, ZG16B, ZHX3, ZNF180, ZNF280D, ZNF32, ZNF350, ZNF404, ZNF446, ZNF480, ZNF557, ZNF578, ZNF721, ZNF777, ZNF853, ZRANB3
Column: jciinsight-9-168988-s061.xlsx-Sheet1-Gene_32

Genes (446): ABCC4, ACAD11, ACBD6, ACRBP, ACVRL1, ADAM17, ADCY7, ADGRB2, ADGRF3, AGRN, AGTR1, AIFM2, AIP, AKAP12, ANKRD28, AOX1, APAF1, ARF6, ARID4B, ASNS, ASTE1, ATP13A1, ATP5MJ, ATP6V0C, AUP1, B3GALNT2, B3GAT1, B3GNT4, B4GAT1, B9D1, BCLAF1, BLNK, BNIP1, BOLA2-SMG1P6, BORA, BPTF, BTN2A2, C17orf107, C1orf56, C3orf52, CAB39, CACNA1I, CADPS, CALM1, CCDC150, CCL19, CDA, CDC34, CDC37L1, CDH13, CDH3, CDH5, CEP164, CEPT1, CERT1, CHIT1, CKAP2L, CLBA1, CLDN2, CLEC4F, CMC4, CNDP2, COLGALT2, CPNE5, CPOX, CRNKL1, CTBS, CTSH, CUL2, CWH43, CXCL5, CYP4F2, CYRIB, DCPH1, DENND4B, DEPDC1, DHDDS, DIAPH1, DIPK1A, DLD, DNAAF11, DNAJC6, DNASE1, DNPEP, DOCK6, DPP7, DSC2, DTX1, DUSP3, DUT, E2F6, E2F7, ECHDC1, ECHDC3, EDEM2, EIF3F, ELMOD2, ENPP5, ERMN, ESRRA, ESRRG, ETNK2, EXOC3L1, EXOC3L2, F2R, FABP6, FADD, FAM131A, FAM151B, FAM24B, FAM3B, FBXO41, FEZ2, FGFR1OP2, FGL2, FLACC1, FNBP1, FNBP1L, FOXL1, FSD2, FZD8, GCNA, GFI1B, GJC1, GLA, GMEB1, GMIP, GNA14, GOLGA1, GOLGA7, GOSR2, GPI, GPN2, GPR146, GPR15LG, GPR176, GPRASP3, GPX4, GREB1, GREM2, GTF2H2C, GTF2IRD2B, GTF3C3, GYS1, H2AC11, H6PD, HACD3, HAPLN1, HDAC10, HDAC11, HDHD2, HEY1, HIBCH, HLA-DRB5, HMMR, HOMER3, HOXB13, HSD17B7, HSDL2, HSPA1A, ICAM5, IER3IP1, IFIT2, IFTAP, IGFBPL1, IGFLR1, IGSF8, IKBKG, IL17D, IL22RA2, IMMP2L, IMPA1, INMT, INSL3, INTS3, IPPK, IQANK1, ISG20L2, ITGA2, JUNB, KCNH6, KCNK7, KDM5A, KIRREL3, KPNA7, KRABD5, LAGE3, LAIR1, LAPTM4A, LARS2, LCN6, LEKR1, LGSN, LILRB3, LINGO1, LIPE, LIX1L, LOC102724428, LRIG3, LRP11, LRPPRC, LRRC40, LRRC56, LSP1, LTBR, LYSMD3, LZTS2, MAD1L1, MAP7D1, MAPKBP1, MAT2B, MBNL2, MCC, MCM7, MCOLN2, MCTS2, MED23, MED28, MEI1, METTL27, MLKL, MLLT3, MMP2, MMP23B, MMP25, MMP3, MOGAT3, MPST, MRE11, MRPL33, MRPS12, MS4A1, MSLN, MTMR12, MYSM1, NAAA, NACAD, NBEA, NCAPG2, NDRG4, NEGR1, NELFA, NEUROG3, NHLRC4, NHSL1, NOL10, NOMO3, NPIPB12, NPLOC4, NR2C2AP, NRGN, NRP2, NUDCD2, NUDCD3, NUDT11, OR2A1, OR8D4, OSER1, OTUD7B, OXLD1, PAG1, PAK1, PALB2, PAM16, PANK2, PARD3, PARVG, PCDHA6, PCIF1, PCSK5, PDCD1LG2, PDCD7, PDE4D, PDLIM1, PGGHG, PIGB, PIGBOS1, PKP3, PLAC9, PLEKHA8, PLIN2, PMEL, PMS2, POC1A, POGLUT1, POLD2, POLD3, PPDPF, PRDX1, PRIMPOL, PRKCQ, PRKDC, PRRG4, PRXL2C, PSMC1, PTOV1, QKI, QRICH2, RABGAP1L, RC3H2, RGL2, RGS10, RHBDF1, RHOA, RIOX2, RLIM, RMI2, RNF111, RPL6, RTL10, S100A11, S100A16, S100P, S1PR4, SALL1, SCART1, SDAD1, SEC11A, SEC61G, SEMA3G, SEZ6L2, SF3B1, SGPL1, SIGLEC10, SIN3B, SKA1, SKAP1, SKIC8, SLC22A17, SLC25A13, SLC25A28, SLC25A38, SLC25A39, SLC26A8, SLC2A4, SLC2A6, SLC2A9, SLC33A1, SLC35A2, SLC37A2, SLCO5A1, SLFN5, SMG1, SMPDL3B, SNAPC3, SNN, SNX10, SNX2, SNX9, SOX8, SPA17, SPAG1, SPATA2, SPPL2A, SRC, SRP19, SRR, STAM2, STARD7, STAU1, STX18, STXBP3, SUMO1, SUN2, SURF2, SYT10, SYT15B, TAF12, TARBP1, TBC1D10A, TBC1D3B, TEX261, TGFB3, TGFBR3L, THEM4, TIPRL, TK1, TMC3, TMED8, TMEM119, TMEM131, TMEM150B, TMEM220, TNFRSF11A, TNNC1, TNPO2, TONSL, TOR1B, TPR, TPRA1, TRIB2, TRIM35, TRIM6-TRIM34, TRIM73, TRIOBP, TRMT10A, TRMT9B, TSEN54, TUBAL3, TUBB1, TYW2, UBL3, UBXN1, UEVLD, UPK3BL2, UQCC4, URB2, USH1C, USP14, USP19, UXT, VDAC1, VIPAS39, VMA12, VPS11, VPS39, VPS4A, WDFY1, WDR19, WDR4, WDR83, WNK3, XRN1, ZACN, ZC3HAV1, ZCWPW1, ZMYND15, ZNF155, ZNF286A, ZNF300, ZNF304, ZNF35, ZNF44, ZNF491, ZNF518B, ZNF571, ZNF619, ZNF653, ZNF695, ZNF736, ZNF74, ZNF75D, ZNF76, ZNF804A, ZSWIM1, ZYG11A
Column: jciinsight-9-168988-s061.xlsx-Sheet1-Gene_33

Genes (10): CHUK, IKBKB, IRAK1, IRAK4, MYD88, NFKB1, RELA, TLR4, TNF, TRAF6
Column: jciinsight-9-168988-s063.xlsx-sgRNA_design-Target_Gene_ID; jciinsight-9-168988-s063.xlsx-sgRNA_design-Target_Gene_Symbol

Genes (547): ABCG5, ABCG8, ACTL8, ADCY1, ADCY2, ADGRG2, ADORA2B, ADRA2A, AGTR1, AHI1, ALDH1L1, ALDOC, ALPK3, ANKRD30B, AP3B2, AP4B1, APBB2, APMAP, APOBEC1, APOBEC3A, ARAP3, ARG2, ARTN, ARVCF, ASCL2, ATOSA, ATP11B, ATP12A, ATP6V1C2, ATP7A, ATP9B, AVPR1B, AXDND1, B3GALT2, B3GALT5, B3GNT7, BBOF1, BCAP29, BCOR, BEX1, BHLHE41, BICRA, BMF, BMPR1B, BTF3, BTG3, BTNL9, C12orf75, C6orf141, C8orf33, C9orf50, CA8, CAMK2B, CAP2, CAPN11, CARMIL3, CBLN3, CBR1, CBS, CCDC152, CCDC170, CCDC187, CCDC50, CCDC85A, CCL13, CCL8, CCN3, CCS, CD99, CDH7, CDK6, CEP57L1, CEP72, CFAP20DC, CFAP91, CFC1, CGNL1, CHCHD7, CHIC1, CHRM2, CHST4, CHST5, CLCN5, CLGN, CLIC3, CLTCL1, CLVS2, CNGA3, CNN3, COCH, COL2A1, COL6A5, CPB1, CPE, CPLX1, CPLX2, CPNE7, CPPED1, CPT1B, CRIP1, CRYBA2, CSTB, CYP2C18, CYP2C19, CYP2C9, CYP2W1, CYP39A1, CYTH3, DAB2, DCBLD2, DCDC2, DENND10, DENND2A, DESI2, DGKA, DIP2C, DIRAS3, DNAAF11, DNAJC15, DNAJC6, DNALI1, DNTTIP1, DOK7, DPEP1, DPP4, DRD5, DUS4L-BCAP29, EDAR, EEPD1, EFHC2, EFNA3, EFR3A, EIF4EBP1, ELAVL4, ELOVL7, ELP3, EML4, ENTREP1, EPB41L4A, EPHA1, EPHA4, EPHB2, EPHB3, EPOR, ERBB4, EREG, ESRRG, ESYT2, ETNK1, ETV1, EVI5, EVX1, EVX2, FAABTP, FAM107B, FAM181B, FAM3B, FAM3C, FAM81A, FAS, FAXC, FECH, FGF13, FGF14, FGFBP3, FHOD1, FIBCD1, FLRT3, FMOD, FN1, FOXA2, FRAS1, FREM1, FRMPD3, FRS2, FTL, FUNDC1, FUOM, FYCO1, FZD8, GADD45B, GALR1, GCG, GCLM, GDF15, GJB3, GJD3, GLDN, GLS, GP2, GPC3, GPC4, GPC5, GPR161, GPRIN3, GSPT2, GSTA4, GTF3C4, HAS3, HIPK1, HKDC1, HMCES, HMCN2, HMGB3, HOXA13, HOXB13, HOXB4, HOXB8, HOXD10, HOXD11, HOXD12, HOXD13, HOXD9, HPDL, HPRT1, HS2ST1, HSPA2, IGFBP2, IGFBPL1, IGSF21, IGSF5, IL17RD, IL2RG, INPP4B, INSL5, INSM1, IRS1, ISL1, ITPR2, IVNS1ABP, KANK1, KCNB2, KCNF1, KCNH8, KCNJ6, KCNN2, KCTD12, KCTD6, KHK, KIAA0319, KIF13A, KIF1A, KIF26A, KIF5C, KLF8, KREMEN1, KRT23, KRTAP13-2, L1TD1, LGALS8, LGR5, LHFPL3, LHFPL4, LIN7A, LINGO1, LINS1, LMTK1, LMTK3, LRRC36, LRRC40, LRRC49, LRRC53, LRRIQ4, LYPD6, MACO1, MAN1A1, MAP2, MAPK8IP2, MARCKSL1, MARK1, MAST4, MBTPS1, MBTPS2, MEGF9, MELTF, MFAP5, MFHAS1, MFSD6L, MGAM, MGAT5, MINDY2, MINDY3, MLXIPL, MPPED2, MREG, MSLN, MTMR14, MTURN, MUC12, MYBPC1, MYLK, MYO3A, MYOM3, N4BP3, NCOA1, NDN, NDNF, NEFL, NFASC, NGRN, NHS, NICOL1, NID2, NLRP11, NOL3, NPNT, NPY2R, NQO1, NR1H4, NT5DC3, NTRK3, NTS, NUCB1, NUDCD3, NUPR1, NXF3, OASL, OAZ3, ODF2L, OR51E2, OSBP2, PADI1, PALS2, PAPPA2, PCED1A, PCOLCE2, PCSK1N, PCYT1A, PDE11A, PDE4D, PDE6D, PEPD, PHAX, PHF2, PIAS2, PIK3C2G, PITX2, PKHD1, PKIG, PLBD1, PLCXD3, PLEKHG7, PLLP, PLXDC2, PNPLA6, POPDC3, POTEC, POU2F1, PPL, PPP1R12B, PPP1R3G, PPP5C, PPY, PRAC1, PRAC2, PRDM11, PRDM16, PRODH, PROS1, PROX1, PRPF38B, PRPH, PRPS2, PRUNE2, PSCA, PSMD11, PTAR1, PTGER2, PTMS, PTPRN, PXYLP1, PYY, QNG1, QPRT, QTMAN, RAB3B, RAB3GAP1, RARG, RASSF10, RBBP9, RBFOX2, RBM24, RBM33, RBM38, RBMS2, RBP4, RET, RFX3, RFX6, RFXANK, RGL3, RIIAD1, RNASET2, RNF168, RNF217, RNF39, RO60, ROR1, RPP25, RSU1, RTN4R, RUNDC3A, SAMD5, SCEL, SCG2, SCG3, SCG5, SCN5A, SCNN1G, SEC16B, SELENOP, SEMA3F, SEZ6L2, SFT2D2, SFTPA2, SGPP1, SH3BP4, SHISA6, SI, SIDT1, SINHCAF, SIPA1L1, SLC14A2, SLC15A1, SLC16A12, SLC18A1, SLC18B1, SLC19A1, SLC20A1, SLC22A3, SLC25A42, SLC27A3, SLC28A2, SLC2A12, SLC2A9, SLC36A4, SLC37A2, SLC39A8, SLC49A3, SLC52A1, SLC5A8, SLC60A1, SLC6A12, SLC7A2, SLC7A8, SLC9A3, SMAD2, SMAD5, SMAD9, SMC6, SMCO4, SNAP25, SNX25, SOAT1, SOX9, SPEF2, SPIN4, SPINK5, SPOCK1, SPON1, SPTBN4, SRD5A1, SSPN, SST, ST3GAL4, ST6GAL2, ST6GALNAC2, ST6GALNAC6, STAMBPL1, STARD3NL, STEAP1, STEAP2, STEAP3, STOX2, STX10, STXBP5L, SULT2A1, SULT2B1, SUMF2, SV2C, SYNE4, SYT8, TASOR, TBCC, TBPL1, TBX19, TCEAL9, TCN2, TDRP, TEC, TENT5A, TGM3, THBS4, THUMPD1, TIPE3, TMEM139, TMEM200A, TMEM229B, TMEM231, TMPRSS6, TMTC3, TNFRSF10D, TNFRSF25, TNNC1, TOP2B, TP53BP1, TRAPPC4, TRIM58, TRIM6, TRIM9, TTBK1, TUBGCP3, TUSC3, UCN3, UNC13C, UNC50, UNC5C, UNC80, UNC93A, URAD, USP47, USP6NL, UXS1, VANGL2, VDAC1, VEGFA, VGLL4, VPS16, VSTM2L, WARS2, WDR26, WFDC2, WIPI1, XKR6, XKRX, XYLT2, ZBTB16, ZC3H12C, ZCCHC2, ZMYND11, ZNF185, ZNF197, ZNF488, ZNF518B, ZNF622, ZNF678, ZNF880
Column: jciinsight-9-168988-s064.xls-Figure_8D-Unnamed_2; jciinsight-9-168988-s064.xls-Figure_8E-Unnamed_2

Paper: PMC10967393 (part 5 of 5)
